Paper: PMC9429797 (part 2 of 3)
Gene lists read by software from the paper's tables and supplementary files (Rummagene). Names were converted to human gene symbols, whatever the organism studied; row order is not kept.

Column: mmc3.xlsx-Differentially_expressed-Gene_id
Caption: Supplementary data 3
Genes (2275): ADRB1, ADGRL3, DAW1, PCDH10, HSPA2, SAR1B, SQLE, ATRX, JUNB, LHX9, BCAR3, ARSL, EFHD1, ARHGAP24, ATP8A1, DYNC1I1, SLC22A31, PTPN22, AMOT, LPP, TLE6, CCDC40, MYBL1, SLC35F3, PPIL3, EXOC3L4, SYT13, RAB7B, TBKBP1, DDX60, DGCR6, PTH2R, MAL, LYRM9, CD9, C11orf68, ABI3, DCAF12L2, GAP43, SESTD1, PLEKHA6, SPINT1, TMEM94, MAP3K5, FMN1, MYO7A, LMNTD2, SLC40A1, CCDC8, PLA1A, ZBTB25, FCMR, F2, EFNA1, CFAP69, ADGRE2, LGR4, ABTB3, LPXN, DR1, MTCL1, LIN28A, FBXO2, SLC35D1, CARF, C8orf88, B3GALNT2, ARL4D, POP4, SLC6A13, ZNF568, IFT140, PYCARD, CCDC136, PLCB4, L3MBTL3, CDKN1C, IVNS1ABP, TLN2, TCF24, LSM10, BTG2, MAOB, BMPER, CRYL1, MST1R, H1-2, NEURL1, SRPRB, NPPB, ADGRE5, BASP1, S100A3, TVP23C, RIBC1, PTH1R, STEAP1, IL1R2, NOG, ITGAV, SIX2, LRRC34, PLCXD1, TRIM6, PNMT, DLGAP3, LCTL, POPDC3, ACBD4, NPY5R, KCTD11, ZNF732, CKMT1B, MPC1, MET, SBSN, FAM89A, B4GALNT3, IFITM3, TSC22D1, C1orf115, FAM107B, IFIT2, SF3B5, GID4, MAJIN, SLC22A3, NLGN1, LONRF1, STOX1, CA11, MTARC1, SLC25A4, BCL2, DIPK1B, KCNH2, ACP5, CMTM7, MEGF10, GOLGA8H, MICAL2, CYTL1, LIMA1, PERP, MARCHF9, LACTB, CTTNBP2, DNASE1L1, PBLD, FAT2, EML1, ATOSA, ZPLD1, TFRC, MLPH, KCP, GDAP1, ANKRD29, ZCCHC12, CAVIN2, LAMA1, HOXB8, RAPH1, GAS2, PDE6B, TNFAIP3, TMEM87A, BCAS1, IL11RA, CCDC122, SIMC1, DDX49, CEP57L1, ABCC6, FGF5, BMF, HERC3, TMEM86A, ATP2A3, CHRDL1, KIF5A, THBS4, PELI2, GPATCH4, SMG6, ZMAT1, CPED1, FA2H, VILL, ZNF556, FAXDC2, SARDH, EXOSC4, RAB26, CDK2AP1, MATCAP2, ATP6V1B1, TIMM44, FUT9, GABBR2, NIF3L1, EGFR, FAM181B, SDR42E1, BCO2, SALL1, NSG1, HSD17B7, HLA-DMB, MYO5A, GALNT3, ZSWIM8, LIPH, HES1, MT1E, PROS1, PDGFRB, EDA, ADAMTS6, MAP3K21, PAQR6, KLF8, SLC25A27, C3orf80, NAV3, MYO5B, MTMR8, HOOK1, STARD8, RDH10, LRRC46, SSH2, LEPROT, TUBE1, DHTKD1, LRCH2, GYG2, CMPK2, ST6GAL1, SLC7A11, BAZ2B, ACTBL2, GATA2, RRP8, AHNAK2, IFNLR1, PRKCQ, MGARP, SMAGP, PRR5L, SPSB2, APOE, SEMA3A, MFSD2A, AMPH, ULBP3, CD96, ATG9B, SYT16, KCNS1, RWDD2B, LIPC, ACSS3, DEPDC7, DRC11, LLGL2, ZNF844, PHEX, HPD, RLN1, CSTB, KLF2, CDCP1, IGF2BP1, SDCBP2, DNAI3, MTRF1L, LHX2, PLXNA2, PLD2, PPARGC1A, SLC44A3, PNCK, NME5, NOS2, TESC, RNF150, ZFYVE26, IFRD2, GSN, RUNDC3A, DPYSL5, AMIGO1, RASGRF1, DDR1, KCNJ16, SHROOM4, CHAC2, LGMN, FAAH2, CXCL2, IFRD1, UGGT2, TENM4, CALY, SAMD9L, FLT4, AICDA, SLCO5A1, CLEC18B, CDH3, KLHDC7A, GATA6, SBF2, ZNF222, CYP26B1, ETV1, AK7, DNAI4, EPHB3, SLC29A2, FSIP2, BCL7A, MRPS12, ODC1, CRISPLD1, LIPG, SGSM2, SLFN13, RASSF10, SLC51B, ADGRG3, CCDC198, NDUFAF2, RUNX3, IL10RA, PLEKHA5, MPP2, COL20A1, FRAS1, SCX, CLDN16, MTSS1, TEX15, RAPGEF5, KCNS3, ACMSD, PXK, SLX9, ENC1, HGD, NPTX1, DOC2B, DNAJC18, CLIC3, C21orf91, RSPH14, ITGB3, TDRD10, LXN, SASH1, HUS1B, DRC1, ENPP5, AK5, VANGL2, NLGN2, SEMA6A, NPL, SCARF1, ELAPOR1, MAPK8IP2, SPMIP4, MYT1, CIMIP2B, SYT12, MGAT3, SCNN1D, ETS2, SH3PXD2B, CPA4, RHPN1, KIAA0753, ZFHX2, LPAR5, CFAP119, ITGA3, MPHOSPH6, CHAC1, COL9A3, ZNF85, CADM3, GNG12, ROBO4, ARMCX1, TMEM145, CDH16, ZNF821, RASGEF1C, PDE4C, ZNF624, CEBPA, TNK1, SLC37A1, ACOT7, SH3BGRL, SLC7A10, ANKRD1, HAS3, SERPINA6, SMC1B, RGS17, RAPGEF3, TRO, C1RL, PKDCC, CNN1, PARD6A, EVC, CPT1A, RFXAP, FNIP2, SLC4A4, CBLN1, ZNF512B, TAMALIN, CCDC181, NPAS2, OPRD1, NUP62CL, ADA, AKR1C3, EPB41L4B, CORO6, CCBE1, PRSS36, CLPTM1L, STPG3, LHX5, TLE2, FOXD1, CDC42EP3, PDGFRL, ARMCX4, PLEKHA4, SCG2, GRN, BIRC3, SLC6A12, SLC6A20, GPC3, KCNH3, PARD6B, SLC25A35, ZDHHC14, NPW, FHIP1A, THNSL2, CHSY1, TTLL10, FAM50B, EPOR, SORBS1, TTLL6, RTL9, DIXDC1, IRF6, KMT5C, PDZK1, CFAP91, PROX1, PPP1R3E, SLC68A1, FIBCD1, SLC2A10, ATP11A, TMEM150C, DNAAF11, TAF9, ACSL1, EIF5A2, ARL10, PURG, ANKRD10, C3AR1, JAK3, MYO1D, TTC39A, NEIL1, AP4B1, NEK3, FAM167A, PTGER3, NOTCH3, CDH1, ANKRD33B, CDH15, SHE, THSD4, RIPOR3, CAPS2, SFRP4, KRT15, LRRC71, ZNF365, NEUROG2, MBP, FAM227A, NAAA, FOXS1, YPEL4, PSD, TCEA3, KLHDC8A, CLSTN2, MYCL, KLHDC2, IFITM1, MMP1, ZNF283, DSC2, MRPS24, DSEL, ECE1, ZDHHC15, TPMT, PFDN2, TMTC4, PLCG2, ZNF135, MTHFD1L, TCF7L1, HMGCLL1, CFAP43, CRB2, CEP126, RIMS1, BGN, PLPP3, DOK6, CLDN12, PAX2, ZNF439, MYL4, SPHK2, ZC3H13, SYTL5, HLF, SNTB1, CDH6, SACK1F, PCMTD1, GOLT1A, PIBF1, MISP, FAM43A, PLGRKT, GPR132, NOC2L, FBXL16, SLC43A1, TMEM59L, TMEM98, FGA, CRLF1, WNT10A, GPR27, DPY19L2, NHLRC3, SLC48A1, KATNAL2, SLC2A12, CPLX1, TRANK1, GKN1, ALPG, ZNF853, HAND2, ARMCX3, EVL, LMBR1L, TLCD1, MYLK4, MSC, MERTK, COL6A3, ZNF614, COX6B2, ZNF418, CALCOCO1, FOSL1, KCND1, ANO9, FBXW4, SIGLEC15, EVPL, TNPO1, PTPN6, SLC16A6, SRMS, ANKRD13C, HPN, FMOD, ELF3, RPGR, CBLN2, NPIPB15, TMEM169, CNNM1, TC2N, THEM6, GABARAPL1, GUCY1A1, GPR37, VTCN1, CXCL16, TEX22, INKA1, ANXA13, ATP2B1, PRDX2, MARCHF3, CLDN11, RGS22, MTMR11, EID2, N4BP3, MEI4, GUCA1C, KRT34, GK, TMEM74B, RAMP1, FBXO15, ZIC2, IFT70B, EDARADD, SMC1A, CNTN1, CTSS, NQO1, ARHGAP39, TLCD2, PRRG4, IFT88, TRIM61, FOXO1, CHST2, TRMT9B, TLDC2, TPPP3, CD70, WNT3, NHSL2, ALDH7A1, MT2A, ADAMTS15, MBTD1, BIVM, TRIM7, HSPA1B, PTTG1IP, POMT2, HDAC10, ZNF157, IL1R1, KHDRBS3, N4BP2L1, KDM6B, LCK, CSF1, FGFR1, SEPHS1, SPMAP2, SPON1, VEGFA, GPRASP2, PTGER4, RAB38, C1S, IRF5, PLPPR3, EBF4, ZNF541, CNTFR, TCP1, USP18, UBP1, MCF2L, ZNF35, PKHD1, SPRED3, PDE11A, SLC34A1, SLC38A3, FOXC1, ALPL, ARHGAP22, TNNI3, DVL1, SHANK1, IL17RB, ANKRD2, MTUS1, PLEKHG4B, GNG13, NIPAL2, SLAIN1, RIMBP3, IFI44, PTGS1, STEAP2, ETHE1, OASL, DNASE1, ZMYM2, FREM2, ADAMTS1, SPATA24, GLUD2, PCCA, ZFP92, MYL7, CA12, RPF2, CHORDC1, PDZD4, ADCK1, RASA1, PAX9, CFAP184, LAD1, BEX2, MMP7, NPR3, CYP26A1, GNAL, VSTM4, C1QL1, CABYR, FOLR1, LRRC7, SGPP1, NPPC, TCAP, CAMK2B, COPS7A, C2CD4A, LRRC4C, BEX3, SCD, KCNJ2, CDC20, CHRFAM7A, POLR3G, COL4A2, PLLP, PLXND1, CCN3, TJP3, UTP15, HGSNAT, TNFRSF21, TYSND1, RIPK4, ORAI3, SMIM10L2A, DDIAS, NPY1R, DPYSL4, BTBD8, ANGPTL2, ZNRF1, PTPN13, WDR31, SERPINB7, CLEC18C, TNFAIP8, FAM174C, TIAM2, GRK5, PNMA6A, PALM3, WDR86, GIPC3, BEND7, DCAF5, ATF5, HOMER2, LRRC37A3, SVEP1, CNTN6, NGF, ME3, C1QTNF6, PPL, VPS28, SHC2, CDH17, SMIM10L2B, SERHL2, TCAF2, GADD45GIP1, ABCD1, ZNF214, AP4S1, ARGLU1, SLN, B3GNT5, PTPRR, ILDR2, CTU1, IRAK1BP1, ZNF572, RAPGEF4, CEP112, ZNF488, ATP8B1, ITPR1, STX3, UNC13D, CA2, TCP11L2, EIF2B3, HIP1R, CAND2, DKK1, PDE2A, PBX3, NFIX, GNB3, ADAMTS8, SPNS3, ZNF554, FZD7, TMEM63C, XTBD1, SDHAF1, MKRN2, GBP2, KLHL13, AXIN2, PRR36, ENTR1, CNRIP1, UQCC4, APOL1, WSB2, DPYSL3, NCCRP1, LONRF3, RENBP, PIGZ, DLX1, TM4SF4, TMEM121, PPM1L, CPD, ANO5, LZTS1, ITGAX, SRSF12, RIMKLA, PIANP, SOCS1, PITX1, MALL, RINL, TRMT1, LIX1, DCDC1, RPS6KA6, MMP2, ZC4H2, RPRML, PRDM1, CLEC18A, CD83, RGMB, COTL1, RAD21L1, IL11, TMEM121B, CFAP53, BACE2, IGFBP4, ICAM1, ALOX5AP, PSMG1, ALKAL2, KIF1A, IL1RAP, SSC4D, NTN3, PHC2, FGFR3, RGS9BP, LANCL3, NOSIP, KAZN, THEMIS2, IRAK2, MARK1, KCNJ13, EDIL3, LARGE2, SDS, CDC50B, MMP11, SYBU, GOLGA8N, HOGA1, CERKL, GAS2L1, FABP6, CCDC144A, RBM47, ARHGEF37, GAREM2, CEMIP, DNAJC6, IRX4, MAGI2, OLFML2B, FBXO16, TMEM126A, PAK1IP1, DPP4, VWA1, SNCG, DICER1, EFEMP2, RNF43, BRIX1, SYNGR1, SLC1A3, CCDC110, OPLAH, SH3TC2, PID1, PYROXD1, ADORA2B, AP3S1, FAM120C, C1R, GLDC, COL8A2, PPP1R14C, NDRG2, SFMBT2, FUZ, BAHCC1, LAMC2, PRKAA2, ADGRA2, HAS2, EGLN3, HOXD10, GPR68, MME, CHKB, TMEM108, TMEM171, RGS5, CNIH3, ARHGEF9, SCGB3A1, FCGRT, ACTC1, NR3C2, EPHA2, ANKRD34B, PABIR3, DLG3, ZNF566, ITK, F2RL1, MRPL18, FOXC2, CYP27B1, CCDC85A, ITGA1, PRKAG2, OPRL1, FBXL20, DORIP1, HHAT, CXXC4, LRATD1, SCRN2, VSTM2L, HCN4, NMRK2, FYN, PPFIBP2, PEG10, PLA2G6, PNMA2, CREG2, KLF16, STAC, KCNK15, TCF21, TSHZ1, ARF4, DNMT3A, AASS, MPHOSPH8, NRP2, CRYBG2, EPHA5, ZNF880, RRAS2, SLC30A2, ZAR1, HCN3, RNF44, ADRB2, CFAP54, ENG, KIAA1614, DCBLD1, MGAT4A, SYNJ2, NEK8, ERV3-1, ELAVL2, ODAD2, SRXN1, DENND6B, FLRT3, DTWD2, KLHL24, GRID1, ZNF396, ACCS, PDCD1LG2, BRWD3, CYP2U1, SH3BP5, CDK15, IL17RD, KNDC1, IL2RB, SLC3A1, RAB11FIP4, MTHFD2, SOBP, SLITRK3, PAN3, C1QL4, MCC, FBLN2, ELAPOR2, AMBP, PPP2R2C, WDR4, KIF5C, OSBPL10, LRRC4B, KRT7, ABHD12B, GDF7, DCHS2, FMO4, H6PD, CD55, TCF7, CD274, CADPS2, SLC17A3, DDTL, ZBED2, PNPLA3, KL, GDPD1, MYH10, CD82, TSPAN5, ADGRG5, MSI1, PLIN4, TMEM170B, ADCY8, IFIT3, OCLN, HSPA12A, MIEF2, PIWIL4, EGR3, EPHB1, SLC26A1, TNNC1, PLAAT4, CYRIA, NMNAT3, NT5DC2, BORCS6, AP1G2, TNFAIP6, GREM1, TPSG1, GSG1, SYTL1, DOP1B, PELI1, VWA5A, SLC44A5, KCNJ15, ERBB3, SOX6, EFNB3, CABLES1, ROR1, ABHD5, EEPD1, ST6GALNAC5, KCNMA1, TCF3, PAQR9, KCNN4, SH3RF2, CCDC85B, ACADL, RTKN2, CEP162, WFDC2, ATPSCKMT, GRIP1, SYT15B, BCORL1, CYP2W1, CHRD, CCN5, CLEC11A, SMIM24, CCL20, MVB12B, SESN3, SEMA4G, CACNB4, CTU2, FRMD3, ZNF30, AQP3, STON1, DEFB1, ARFGEF3, BFSP1, BTBD19, VAX2, SAPCD2, PAQR8, TST, GADD45A, HOXC11, HYDIN, MRPL54, PRR29, FRMD4A, C6orf52, LHFPL5, RASSF1, SHISA9, AMACR, STOX2, ASGR1, SH2B2, IL7R, POGLUT2, IGSF9B, NR2F1, CBLN3, NICN1, FOXO4, PDE9A, ERBB2, DOC2A, MID1IP1, SPX, HTR7, E2F5, URI1, GRIK4, DHRS1, REC8, B3GNT6, RHOB, NIM1K, UBE2G2, RAD9B, DISC1, PRIMA1, EN2, HNF4G, GUCY2C, RPL36A, TMEM50B, IMPDH1, NEFL, CLIC6, ITGB5, PIP5KL1, CFI, RAG1, ACSS1, C3, ARVCF, FOXO6, BCAR1, ARHGEF39, SEMA7A, GLRX, MAP7, ZBTB8B, ANGPTL4, VWA5B2, TGFA, EGR1, RASSF9, RHBDD3, SLC16A13, ARHGEF35, SYNE2, SCNN1A, ANK3, ADD3, CDH2, NTRK1, CXCL8, SERTAD1, TMEM130, LRRC37A2, TSTD1, GJB3, FUT6, OSR1, CIB2, HOXA5, HDAC11, BPHL, ADRA1B, TCN2, ZNF790, GJA3, ERFE, CCT5, EZH1, H2AC6, POLR2L, WIPF1, XDH, C4B, N4BP2, STING1, WDR62, RTN2, CD37, SHMT1, CERS4, EVI2A, LRMDA, SLC60A1, WNT5B, SLC16A4, THSD7B, CLBA1, COCH, APOBEC3G, C5, LEPR, TM9SF2, HOXA13, CHGB, PHYHIPL, GNG4, CLDN2, WNT7B, ZNF575, LPCAT2, CLDN1, CNTN4, VWA8, RTL5, SLC23A1, JAM2, VEGFC, PAPPA, COL22A1, TWIST1, HSD17B8, ENPEP, ADAMTSL3, STAT1, TRIM22, NFKBIZ, ABHD4, ABCB4, FANK1, SORD, ARHGEF25, MDK, JCAD, ZNF182, DOK7, RSAD2, ISL1, KRTAP2-3, BMP1, ADD2, S1PR1, ATOH8, PDE5A, RAP1GAP2, GAL3ST1, CALCR, PTPRH, ZNF467, PDLIM2, CHURC1, GLT8D2, GALNT18, SEMA5A, GNGT2, SERPINF2, ANXA8, ADAMTSL1, LRRC63, USE1, CDYL2, ATL1, PIPOX, ZNF839, ADAM12, PLCB2, OIP5, PLEKHG6, USP27X, CIMAP1B, UHMK1, DGKI, TDRD9, MACROH2A2, ELF1, MAP6, CARD9, SYTL3, NBPF9, IL4I1, B9D1, APOC1, TMEM47, TXN, PEX11G, GIP, CYP26C1, PPP1R1B, TUBGCP3, RPS6KA3, ARSD, RASGEF1A, CHST9, ALOX5, KIF12, CFAP57, PBXIP1, EFCAB12, GPR137C, ALS2CL, ETNK2, SAP30, UNC5A, RAD51D, MAP2, SPECC1, ZNF469, CHST13, GGT5, SNX10, SMARCA1, KCNQ1, SIPA1L3, CRYBG1, MPZL3, CLSTN3, ARPC1A, NRCAM, RP1, CFAP70, FARP1, JADE2, SLC6A9, SPATA17, DNAJB4, SLCO4A1, AREG, DGKH, RGL3, AEBP1, NKX3-2, TSHR, ZC3H6, SRPX2, SCIN, DUSP7, UST, MAGED4B, KIF26B, KLHDC8B, PPIH, APBB1, TECPR2, KLHDC9, FGG, SERPINA1, FBLIM1, EID2B, SLC9A9, SMURF2, GPC4, FZD2, ADAMTS16, SH3BGRL2, TRIM9, NMB, G0S2, ITGA7, SHC4, ADGRB2, DTX1, ATAD5, HIC2, INHA, ULBP1, EDNRA, EPCAM, NKAIN4, RCAN1, LDHD, MYPN, NKX3-1, PRODH, EFCAB6, CFAP251, CHI3L1, MAPKAPK3, NALF1, KCNQ2, PLAAT3, DCDC2, CTC1, CAPG, PROCA1, MAPK10, NDRG4, ANO2, CCDC158, CMKLR2, GAREM1, GUCY1B1, RAD23A, CDH18, TRAF3IP2, RCBTB1, BATF3, HAVCR1, CFAP221, DPF3, PBX2, ZNF385B, PUDP, ZMYM3, AGAP4, HS3ST3B1, RIPPLY3, TSPAN7, AURKC, TXNDC16, VWA7, NID2, GPR173, TMEM51, KIF26A, GLTPD2, B4GALNT4, LRP12, NEFH, ADAMTS10, VASH1, FAM174B, ZNF501, HOXB2, EXOSC6, PHLPP1, ARMC6, FRAT1, TRPV2, FAM161B, LAG3, ENTREP1, DNAJB5, LRRC32, HMGCS1, NXPH2, RUNX1T1, PAX6, INAVA, P2RY1, PAQR5, ZNF362, SLC27A6, PMAIP1, SAMD5, PDCD2L, MAB21L3, GSAP, PAPLN, LAYN, DAPK2, LDHC, ZNF560, RELN, REPS2, ABHD6, SLC2A4, KLF9, ADARB1, PAG1, COL4A5, OSBPL6, FGB, TLR4, CGN, PCSK4, GIPR, ZNF569, TUBB2B, GPR3, C1orf116, ADAMTS12, PLCH1, SORBS2, RCN3, CFP, CEP85L, AOAH, USP11, MYO10, NR1H4, SPRYD3, TRAF1, DACT3, AHRR, CSPG4, CACNA1H, TLL2, PCDHGB5, PTPRJ, MAGEH1, PLA2R1, MNMIP1, SYTL4, ADORA1, FHL2, CACNA2D3, NANS, ARID3B, UAP1, VGLL3, NAPSA, BOC, SLC17A1, ATP7B, TTC8, DCN, RNF175, KIRREL3, TAFAZZIN, SLC37A2, TMEM254, PRSS35, NIBAN1, PPP1R14B, FAM117A, DERL3, KCNMB4, ABCA1, C1orf21, RASD2, BHLHE41, EFCAB11, SULT1B1, XKR5, ENTPD8, IP6K3, NAGLU, HMGN5, NLRP1, TMEM107, GDNF, CGREF1, BIRC7, SLC29A4, NEURL3, CTNNAL1, ITM2B, IL22RA1, TBC1D8B, ARPIN, RNF144B, NAT14, B3GALT5, KSR1, BICC1, CYP27A1, PDLIM1, SNX3, KCNV1, PIK3IP1, IRGQ, CES4A, IFFO2, SULT1A1, YPEL2, WDR19, TRPV3, FAS, FRK, SMTNL2, TIMD4, PLSCR4, VAV3, TMEM273, ARHGAP6, RBP5, LOX, SLC1A5, LMBRD1, CADM4, COL14A1, NIPAL4, SOWAHA, SPTB, DVL2, KCNC4, POLR1G, USB1, KIF13B, OSCP1, ABTB2, SCN1B, ULBP2, HUNK, MAGEE1, TMEM158, BCAN, DYRK1B, TMC4, PKIB, GALNT16, TBC1D10C, SLC6A16, KBTBD8, C2CD2, ACE, GPNMB, JUP, ST6GALNAC3, PTK7, NEK11, HYAL3, ARHGEF4, FXYD2, CSPG5, OSBPL7, RASGRP1, MARCHF2, PDE7B, SKAP1, RBM20, LIAT1, EIF4E3, LYRM7, RIOK2, SGMS1, CDKL5, ASPG, TMEM167A, RBM11, CDC42EP5, BRCA1, PRDM13, ACTN3, RELB, SCG5, GCLM, MT1A, GYG1, TNFRSF10C, CD22, CAMK2N1, HS1BP3, RAB15, F2R, CDKN2C, MMP17, CLYBL, RAB42, LRFN5, EPHA6, FOS, SGPP2, MFAP2, FGD4, NOVA1, ECI1, GPIHBP1, CERCAM, SULT1A2, C16orf86, MAF, DENND2A, SH2B3, ITGA4, EMID1, SH3GL3, ODAD4, MSR1, LARGE1, DLX4, SMIM14, DMGDH, KCNK13, ZNF385A, RASSF3, COG3, PCDHB3, EAF2, ULK2, POLM, SEC13, FAM149A, RWDD4, PJVK, TSPAN33, KBTBD7, IGDCC4, BICDL2, MAP2K6, HIC1, MOB3B, ZNF714, IGF1R, ZNF334, RASAL1, ACE2, LRIG3, NECTIN1, CMTM8, LAPTM5, KREMEN1, RBM24, TCIM, PPP1R3F, HNRNPH2, ADAM18, P2RY6, CDKN2D, NEK9, TRIM71, AMN, IL31RA, CERS1, ZBTB2, TP53INP2, LIMCH1, RFLNB, GRAMD2B, PLA2G4A, DRC12, AK6, PHLDB3, RAD51B, ZMYM5, FBN2, TRABD2B, CFAP46, SYT15, ZC3H12B, OGDHL, TMEM267, TAL2, KCNC1, PTGS2, ACOT1, GRWD1, ADAP2, AK8, SALL2, IFITM2, FST, DEPTOR, CNR1, SERPINF1, SORL1, TMOD1, NSUN7, KYNU, ARSJ, CXADR, CLDN3, ITGA6, AKT1S1, SELPLG, CAPN12, LSM7, KCNQ5, FN1, PDE10A, YPEL3, MON1A, CFAP58, ABCB1, CD24, GLIS1, BMP2, PRKN, NEGR1, CLDN9, ABAT, ZFPM2, ZBTB10, MOAP1, MYEOV, UPK1B, AQP7, SLC49A3, PLAT, OTUD5, SEMA5B, PTX3, RNASEK, PRXL2A, NUTM2D, DSP, ARMC3, NKIRAS1, MAMDC2, C6orf141, SLC38A4, SLC45A1, TYW3, PROC, NBEA, CYFIP2, RSPO3, PMEL, GRIK2, TCF4, HINT1, PCOLCE, TMEM88, DHRS12, RPL26L1, GBGT1, SAT2, LMO4, CCND1, FAM228B, DES, MYO3A, LENG9, LHX1, TBC1D8, PLTP, ESPNL, BTG4, ADSS1, MAN1C1, FNDC3A, KCNG1, RRAGD, ECHDC3, MATN3, NFATC4, NMNAT2, SAMD15, SLITRK5, H2BC11, GPHN, KCTD12, CILP, KLF4, ERCC5, ERG, HOXC13, SMO, TLE1, TANC2, L3MBTL1, B3GNT7, TMEFF2, KLHL22, KASH5, MSLN, GPX3, ADGRG1, ZNF296, KCNH4, GLS2, PRAP1, EID1, PGBD5, SLCO4C1, SLC7A7, GCNT4, CSF2, UGT2B4, PCSK1N, ATP6V0B, TM7SF2, SRM, TEX19, H2BC9, MYO18A, ACVR2B, PRSS23, NTNG2, ASB9, IL20RB, FBLN5, CIAPIN1, BDH2, SLC2A2, TBX6, THY1, KITLG, EPHA4, PALM, ZNF843, DGLUCY, NT5E, GABBR1, BOP1, CYS1, DTX4, PRXL2C, DNMBP, UAP1L1, KLF5, SYN2, FOXJ1, MT1F, MPP4, KRT17, TRIM55, SBK1, ICOSLG, GCC2, ADAM11, MTARC2, SYTL2, ICA1, SENP7, KLHL30, OLFML2A, PHOSPHO1, GPR153, TNFSF9, MRPL36, CRABP2, HYCC1, FNDC11, KCNMB3, AKR1C1, RAB9B, RNF223, GPAT2, CLIP4, ADAMTS5, AOX1, VCAM1, ZBTB47, RAP1GAP, PDE6G, CNKSR1, MEF2C, NINL, RBM43, NLRP11, CLDN23, CD44, DZANK1, YRDC, NEIL3, ALPP, TPP2, PTGER2, SACK1B, SELENBP1, NDRG1, VAT1, NRIP3, CALB2, NHSL1, MLKL, TNNI1, GRIA4, BMPR1B, GLI1, KHNYN, CRACD, SPATA7, MRPL41, TMEM92, AGO4, IL12RB2, CTSH, GRB14, CD163L1, NMU, VDR, SBK2, LAMA5, PITHD1, QRICH2, ZNF287, ST8SIA5, TSPAN15, NFE2, TMEM187, SMIM1, SECTM1, RHOV, S100A4, RASGEF1B, SLCO2A1, CYP2S1, ZDBF2, MDGA1, METTL27, PLXDC2, SSR3, SPRY1, CRYM, ZBTB42, PKN1, ELL2, ERO1B, TTC9, H2AC25, CASZ1, MYO1F, PTPRN, PLAC1, PDGFD, SCN4B, MKX, PLAUR, STON2, KCNJ3, TRIB1, ELOVL6, MCUB, DHRS9, ADAMTS7, PNO1, DUSP15, RADX, CCDC120, ENPP3, TXNDC5, WNT11, HAP1, BEGAIN, PDCD1, NTN1, AMY2B, EDN1, SPTLC2, IGSF9, ART5, SLC22A1, GPR162, CCDC80, CCDC71L, CLGN, VGF, SULT1C2, SDHB, TJP2, MACIR, DNAAF3, PROB1, SYNGAP1, PITRM1, MDFI, ABO, PDCD5, MAP3K12, PIGS, EFHC1, QRFP, CAMK4, TRIM45, SLC22A17, GPR176, PHF3, LRRC75B, CAMK1D, ARHGAP28, CPM, GLCCI1, CEP68, BDKRB2, OLFM2, TMEM102, RNF183, OVOL2, ANTXR2, JAG1, NDST3, PDCD4, ZFPM1, RHOBTB1, HKDC1, CES3, SREBF2, PLA2G4C, ARSA, RGS7, NIP7, KCNK1, LMTK3, AGT, NOXA1, SLC16A14, RFX3, ZNF446, WSB1, PORCN, MAEL, SOX4, MAPRE2, ACTG2, GGT1, PLPPR5, PTP4A3, ARL17A, NEFM, PABPC4L, TRIB2, TIMM10, KLC3, ADGRL2, HLA-F, PPP2R3B, BNC2, CSF1R, PDE4D, ITPRIP, CHST7, MEX3D, AKAP6, PRDM8, ITGB6, STK11, TSPAN2, OAZ1, STK17B, UNC5CL, HECW1, TAGLN3, MICU2, COL5A1, GPC5, NCEH1, STX11, APOBEC3F, SCUBE3, C7orf57, NTF4, PRSS16, GPC6, INSR, SRPX, ACSM3, SLC35E1, SPP1, ADAMTSL4, MAG, SLC25A33, EPPK1, NATD1, AIFM3, ZFP36, CASKIN1, ZNF165, PXDNL, RASSF4, YARS1, ZNF699, POLR2C, ATP6V0A4, THBS1, PEG3, COL4A1, STC2, STAB1, SLC38A5, GRB7, FAM171A2, SLC19A1, HOXD11, MAPK15, MAP7D2, CCDC191, ADAMTS14, KCNAB2, CSDC2, ARHGEF40, ZNF578, C4A, EML2, SLIT2, UNC13A, HLA-DMA, DNAJC3, DCBLD2, DNAJC12, FAT3, RAPGEFL1, SEMA3D, TERT, CTPS2, BEX4, RCOR2, EPB41L3, LIFR, MNS1, SHF, KIAA1549L, CALCRL, FGF1, LRG1, KISS1R, PATJ, IQSEC3, TMEM43, SOX18, PGGHG, SEMA6B, IMPA2, SUMO3, ALDH6A1, FBXO27, CRMP1, DOHH, B3GNT3, LOC102723996, IQUB, SGK1, HBA1, CCDC107, PLPP4, SLC16A2, MLXIPL, CEBPD, GLP2R, KIF21B, EPG5, RGS4, SELENON, MYO3B, STAMBPL1
